Paper: PMC12573439
Gene lists read by software from the paper's tables and supplementary files (Rummagene). Names were converted to human gene symbols, whatever the organism studied; row order is not kept.

Column: nihms-2118759.nxml-TABLE_2-Antibody
Genes (5): CD68 CD19 CD8A CD4 NDUFS3
